Source: Rummagene, which extracts columns of genes from supplementary tables. Genes are given as human symbols even where the study used another organism, and not in the table's order.

Genes (12): C12orf57 RLN2 C3 HMX1 HSPB8 C6 SUPT20H C4A C9 C7 C5 C2
Column: ao5c10934_si_001.pdf-6-Cl

Paper: PMC12809329
